Gene lists read by software from the paper's tables and supplementary files (Rummagene). Names were converted to human gene symbols, whatever the organism studied; row order is not kept.

Genes (6): CD82, GPA33, NDUFA5, NPM1, NUCLEOLIN, SUPT20H
Column: fnins-15-762322.nxml--Unnamed_4
Caption: al., 2007. The nine temperature sub-intervals and three activity intensities constitute 27 experimental conditions (**Table 3**)  Experimental designA13A23A33B13B23B33C13C23C33

Paper: PMC8841518
